Gene lists read by software from the paper's tables and supplementary files (Rummagene). Names were converted to human gene symbols, whatever the organism studied; row order is not kept.

Genes (6): CD8A, CD4, IFNA1, PTPRC, AHR, IL17A
Column: txd-3-e157-s001.docx-0-Marker
Caption: SUPPLEMENTARY MATERIAL

Paper: PMC5441988
